Paper: PMC13572969
Source: Rummagene, which extracts columns of genes from supplementary tables. Genes are given as human symbols even where the study used another organism, and not in the table's order.

Column: ACEL-25-e70716-s001.xlsx-f-Source_data_for_Fig_2F
Genes (6): PCLO NFASC ADSL GRIN2B CNTNAP2 DLG4

Column: ACEL-25-e70716-s001.xlsx-i-Source_data_for_Fig_2I
Genes (6): RIMS3 ABCD1 ANK3 ACOX1 SDCBP RIMS1

Column: ACEL-25-e70716-s001.xlsx-l-Source_data_for_Fig_2L
Genes (6): APC2 MTOR ATM HNRNPK WDR43 NEUROD2

Column: ACEL-25-e70716-s001.xlsx-o-Source_data_for_Fig_2O
Genes (6): ATP5PO GSK3A NTRK2 NDUFA13 LYN TIMM29
